Paper: PMC12227632
Gene lists read by software from the paper's tables and supplementary files (Rummagene). Names were converted to human gene symbols, whatever the organism studied; row order is not kept.

Column: 41598_2025_Article_8898.nxml-Table_1-Target
Genes (5): TNF IL1B AGT MMP9 SRC

Column: 41598_2025_8898_MOESM1_ESM.xlsx-Sheet1-Aspartame_gene
Genes (350): TACR2 CDYL2 ERAP1 SLC15A1 MMEL1 RNPEP LGMN LOXL2 CBX5 CTSC FDFT1 F7 PPM1B MAPKAPK2 KCNA5 CCKBR PSMC2 KLK3 CASP9 AGTR2 TYR PRSS1 SLC1A1 KDM4C PROC KLK5 PTPRA DPP7 FOLH1 SLC1A3 F2R MC1R PSMD8 CASP5 TPSAB1 ITGA2 KDM1A BIRC2 APH1B MC3R ST14 KLK2 MMP3 CBX4 PSMC6 PSMD13 FKBP5 NMUR2 CTSS CAPNS1 CYP51A1 SCN4A KEAP1 PARP3 APLNR ESRRB SLC2A4 KDM5B CAPN1 HGFAC CYP26A1 PSMD6 PSMB11 ST3GAL1 SRC RXRA PADI2 MDM4 CTRL CALCRL CELA1 PSMC1 KDM5C SEM1 CTSE CDK2 GRIK3 CCKAR BLM ARPC5 PARP10 LAP3 CYP2C19 CTRB1 ADRM1 ENPEP KDM4A CASP7 PSEN2 ITGAV PSMA3 PSMA2 ITGA4 CPB2 PGC LNPEP CACNA1B CBX6 SLC6A3 CASP3 TACR1 SLC1A5 PLAT BRS3 PTPN1 PSMA1 PADI1 TXNRD1 GPR142 ACE PCSK6 MMP12 AVPR1B PSMD4 PCSK1 PLAU F10 PPARA ACE2 OPRK1 PLG PAM CA2 MMP2 PPIA NAAA TAS1R2 PSMB1 PIM1 NPFFR1 KDM4B PSENEN EPOR IL1B GALR1 F11 GPR139 CTSL FPR1 FCER2 MME MMP8 TGM2 TAAR1 DPP4 C3AR1 HLA-A CMA1 EXOSC6 PADI3 CASP6 KLK7 GRM6 HPN CTSH WRN CTSF PSMD12 KLK8 NPPA PRSS8 PSMA4 LCK HRAS KIF11 PRCP CDY1B MMP17 SIRT2 FURIN SIRT3 METAP1 IL2RA GPR88 PSMA6 CCR3 EPHX2 CASP10 NAALAD2 PSMB5 IMPDH1 NPY4R GNPAT SIRT1 PSMB4 XIAP P2RX1 OPRL1 NPFFR2 BIRC3 BMP1 SPPL2A MBOAT4 PDYN CTSB CASP1 PSMB7 MMP1 EXOSC4 HDAC6 PSMC4 MMP9 CASP4 CPA1 BRCA1 OPRM1 YARS1 MDM2 CPB1 AURKA GRB2 HPGDS PSMB9 PSMD7 BACE2 PSMD11 TDP1 PSMA8 KLK1 TMPRSS11D NPEPPS PTGER4 ROCK2 DLG4 CBX2 MMP16 NMBR TAS1R1 PSMB3 MMP7 CBX7 TAS1R3 AVPR1A HDAC8 CTSG CTSA PSMB6 CA14 MMP11 CTRC METAP2 APH1A REN PSMC3 PSMB10 MC4R LY96 RRM1 PADI4 GHSR PTPRB F2 CTSV NOS3 TLR2 ITGA5 KLK4 CYP2D6 DNPEP OPRD1 SLC5A1 WDR5 SLC15A2 HMGCR MMP14 FNTB PYGL NFKBIA RECQL TPH1 CASP8 PTGS2 CAPN2 XPNPEP2 PSMD14 PIN1 QRFPR ITGB3 CCND1 IDE HLA-DRB1 PSMD3 KYNU FPR2 PTPN2 PSMA5 NOD2 PSMD1 ECE1 ERAP2 SLC7A5 LARS1 ANPEP F2RL1 NMUR1 MTNR1B STAT6 PSMD2 PSMB2 PSMB8 GLUL CSK CDYL PIM2 EDNRA PEPD GSTM1 SLC1A2 SLC18A2 CBX8 PSEN1 GRIA1 ATG4B PPARG MMP10 XPNPEP1 NPY1R FNTA CHRND TMPRSS6 NPR3 PCSK5 S1PR5 TMPRSS15 P2RX4 KLKB1 GSTP1 CTSD CPA3 HDAC1 DPP8 BACE1 FFAR1 CTSK CCNA2 MMP13 ITGB7 ITGB1 EPHA2 RAD51 GSTO1 PSMC5 TACR3 KDM5A ITGA2B LTA4H KDM4E PSMA7 NCSTN PGA5
